Source: Rummagene, which extracts columns of genes from supplementary tables. Genes are given as human symbols even where the study used another organism, and not in the table's order.

Genes (11): ACTB, ATP5PF, ATP5PO, COX7A2, COX7A2L, NDUFS4, NDUFS6, SDHB, SDHC, UQCR10, UQCRFS1
Column: 13578_2021_705_MOESM4_ESM.docx-0-Unnamed_0
Caption: Additional file 4: Table S1. List of the primer sequences for real-time quantitative PCR

Paper: PMC8579638
